Paper: PMC11749542
Source: Rummagene, which extracts columns of genes from supplementary tables. Genes are given as human symbols even where the study used another organism, and not in the table's order.

Column: lnad037_suppl_Supplementary_Figures.pdf-0-5i_LA_P3_JAK2RPS6KA6
Genes (8): CDK13, GSK3B, MEX3B, STK26, TLK1, TLK2, TNFRSF11A, TRIM24

Column: lnad037_suppl_Supplementary_Table_S1.xlsx-kinome_sgRNAs-Target_Gene_Symbol; lnad037_suppl_Supplementary_Table_S2.xlsx-5iLA-P3_vs_P0-id; lnad037_suppl_Supplementary_Table_S2.xlsx-5iLA-P6_vs_P0-id; lnad037_suppl_Supplementary_Table_S2.xlsx-PXGL-P3_vs_P0-id; lnad037_suppl_Supplementary_Table_S2.xlsx-PXGL-P6_vs_P0-id; and 4 more
Genes (761): AAK1, ABCC1, ABL1, ABL2, ACTR2, ACVR1, ACVR1B, ACVR1C, ACVR2A, ACVR2B, ACVRL1, ADCK1, ADCK2, ADCK5, ADK, ADPGK, AGK, AK1, AK2, AK3, AK4, AK5, AK7, AK8, AK9, AKT1, AKT2, AKT3, ALDH18A1, ALK, ALPK1, ALPK2, ALPK3, AMHR2, ANKK1, ARAF, ARSG, ATM, ATMIN, ATP23, ATR, AURKA, AURKB, AURKC, AXL, BAZ1B, BCKDK, BCR, BLK, BMP2K, BMPR1A, BMPR1B, BMPR2, BMX, BRAF, BRD2, BRD3, BRD4, BRDT, BRSK1, BRSK2, BTK, BUB1, BUB1B, C17orf75, C8orf44-SGK3, CAD, CALM1, CALM3, CAMK1, CAMK1D, CAMK1G, CAMK2A, CAMK2B, CAMK2D, CAMK2G, CAMK4, CAMKK1, CAMKK2, CAMKV, CARD11, CASK, CCL2, CD2, CDC42BPA, CDC42BPB, CDC42BPG, CDC7, CDK1, CDK10, CDK11A, CDK11B, CDK12, CDK13, CDK14, CDK15, CDK16, CDK17, CDK18, CDK19, CDK2, CDK20, CDK3, CDK4, CDK5, CDK5R1, CDK6, CDK7, CDK9, CDKL1, CDKL2, CDKL3, CDKL4, CDKL5, CERK, CERKL, CERT1, CHEK1, CHEK2, CHKA, CHKB, CHUK, CIB1, CIB4, CILK1, CIT, CKB, CKM, CKMT1A, CKMT1B, CKMT2, CKS1B, CKS2, CLK1, CLK2, CLK3, CLK4, CLP1, CMPK1, CMPK2, COASY, COQ8A, COQ8B, CPNE3, CRKL, CROT, CSF1R, CSK, CSNK1A1, CSNK1A1L, CSNK1D, CSNK1E, CSNK1G1, CSNK1G2, CSNK1G3, CSNK2A1, CSNK2A2, CSNK2B, DAPK1, DAPK2, DAPK3, DCAKD, DCK, DCLK1, DCLK2, DCLK3, DDR1, DDR2, DGKA, DGKB, DGKD, DGKE, DGKG, DGKH, DGKI, DGKK, DGKQ, DGKZ, DGUOK, DLG1, DLG3, DMPK, DOLK, DSTYK, DTYMK, DYRK1A, DYRK1B, DYRK2, DYRK3, DYRK4, EEF2K, EGFR, EIF2AK1, EIF2AK2, EIF2AK3, EIF2AK4, EPHA1, EPHA10, EPHA2, EPHA3, EPHA4, EPHA5, EPHA6, EPHA7, EPHA8, EPHB1, EPHB2, EPHB3, EPHB4, EPHB6, ERBB2, ERBB3, ERBB4, ERN1, ERN2, ETNK1, ETNK2, EXOSC10, FASTK, FASTKD1, FASTKD2, FASTKD3, FASTKD4, FASTKD5, FCSK, FER, FES, FGFR1, FGFR2, FGFR3, FGFR4, FGFRL1, FGGY, FGR, FLT1, FLT3, FLT4, FN3K, FN3KRP, FPGT-TNNI3K, FRK, FXN, FYN, GAK, GALK1, GALK2, GCK, GK, GK2, GK5, GLYCTK, GNE, GRK2, GRK3, GRK4, GRK5, GRK6, GRK7, GSAP, GSK3A, GSK3B, GTF2H1, GUCY2C, GUCY2D, GUCY2F, GUK1, HASPIN, HCK, HIPK1, HIPK2, HIPK3, HIPK4, HK1, HK2, HK3, HKDC1, HSPB8, HUNK, HUS1, IDNK, IGF1R, IGFN1, IKBKB, IKBKE, ILK, INSR, INSRR, IP6K1, IP6K2, IP6K3, IPMK, IPPK, IRAK1, IRAK2, IRAK3, IRAK4, ITK, ITPK1, ITPKA, ITPKB, ITPKC, JAK1, JAK2, JAK3, KALRN, KDR, KHK, KIT, KSR1, KSR2, LAMTOR3, LATS1, LATS2, LCK, LIMK1, LIMK2, LMTK1, LMTK2, LMTK3, LRGUK, LRPPRC, LRRK1, LRRK2, LTK, LYN, MAGI1, MAGI3, MAK, MAP2K1, MAP2K2, MAP2K3, MAP2K4, MAP2K5, MAP2K6, MAP2K7, MAP3K1, MAP3K10, MAP3K11, MAP3K12, MAP3K13, MAP3K14, MAP3K15, MAP3K19, MAP3K2, MAP3K20, MAP3K3, MAP3K4, MAP3K5, MAP3K6, MAP3K7, MAP3K8, MAP3K9, MAP4K1, MAP4K2, MAP4K3, MAP4K4, MAP4K5, MAPK1, MAPK10, MAPK11, MAPK12, MAPK13, MAPK14, MAPK15, MAPK3, MAPK4, MAPK6, MAPK7, MAPK8, MAPK9, MAPKAPK2, MAPKAPK3, MAPKAPK5, MARK1, MARK2, MARK3, MARK4, MAST1, MAST2, MAST3, MAST4, MASTL, MATK, MELK, MERTK, MET, MEX3B, MINK1, MKNK1, MKNK2, MLKL, MOK, MORN1, MORN2, MOS, MPP1, MPP2, MPP3, MPP4, MPP7, MST1, MST1R, MTOR, MUSK, MVK, MYLK, MYLK2, MYLK3, MYLK4, MYO3A, MYO3B, MYT1, N4BP2, NADK, NADK2, NAGK, NEK1, NEK10, NEK11, NEK2, NEK3, NEK4, NEK5, NEK6, NEK7, NEK8, NEK9, NIM1K, NLK, NME1, NME1-NME2, NME2, NME3, NME4, NME5, NME6, NME7, NME8, NME9, NMRK1, NMRK2, NOL9, NPR1, NPR2, NRBP1, NRBP2, NRK, NTPCR, NTRK1, NTRK2, NTRK3, NUAK1, NUAK2, NUP62, OBSCN, OSR1, OXSR1, PACSIN1, PAK1, PAK2, PAK3, PAK4, PAK5, PAK6, PALS1, PAN3, PANK1, PANK2, PANK3, PANK4, PAPSS1, PAPSS2, PASK, PBK, PCK1, PCK2, PDGFRA, PDGFRB, PDGFRL, PDIK1L, PDK1, PDK2, PDK3, PDK4, PDPK1, PDXK, PEAK1, PFKFB1, PFKFB2, PFKFB3, PFKFB4, PFKL, PFKM, PFKP, PGK1, PGK2, PGM2L1, PHKA1, PHKA2, PHKB, PHKG1, PHKG2, PI4K2A, PI4K2B, PI4KA, PI4KB, PIK3C2A, PIK3C2B, PIK3C2G, PIK3C3, PIK3CA, PIK3CB, PIK3CD, PIK3CG, PIK3R1, PIK3R3, PIK3R4, PIK3R5, PIKFYVE, PIM1, PIM2, PIM3, PINK1, PIP4K2A, PIP4K2B, PIP4K2C, PIP5K1A, PIP5K1B, PIP5K1C, PIP5KL1, PKD1, PKD2, PKDCC, PKLR, PKM, PKMYT1, PKN1, PKN2, PKN3, PLAU, PLK1, PLK2, PLK3, PLK4, PLK5, PLXNA3, PLXNA4, PMVK, PNCK, PNKP, POMK, PPIP5K1, PPIP5K2, PRAG1, PRKAA1, PRKAA2, PRKAB1, PRKAB2, PRKACA, PRKACB, PRKACG, PRKAG1, PRKAG2, PRKAG3, PRKAR1A, PRKAR1B, PRKAR2A, PRKAR2B, PRKCA, PRKCB, PRKCD, PRKCE, PRKCG, PRKCH, PRKCI, PRKCQ, PRKCZ, PRKD1, PRKD2, PRKD3, PRKDC, PRKG1, PRKG2, PRKRA, PRKX, PRP4K, PRPS1, PRPS1L1, PRPS2, PSKH1, PSKH2, PTK2, PTK2B, PTK6, PTK7, PXK, RAB11FIP5, RAF1, RBKS, RET, RFK, RIOK1, RIOK2, RIOK3, RIPK1, RIPK2, RIPK3, RIPK4, RNASEL, ROCK1, ROCK2, ROR1, ROR2, ROS1, RP2, RPS6KA1, RPS6KA2, RPS6KA3, RPS6KA4, RPS6KA5, RPS6KA6, RPS6KB1, RPS6KB2, RPS6KC1, RPS6KL1, RSKR, RYK, SBK1, SBK2, SBK3, SCYL1, SCYL2, SCYL3, SEPHS2, SGK1, SGK2, SGK3, SH3BP4, SH3BP5, SH3BP5L, SHPK, SIK1, SIK2, SIK3, SLAMF6, SLK, SMG1, SNRK, SNX16, SPEG, SPHK1, SPHK2, SRC, SRM, SRMS, SRPK1, SRPK2, SRPK3, STK10, STK11, STK16, STK17A, STK17B, STK24, STK25, STK26, STK3, STK31, STK32A, STK32B, STK32C, STK33, STK35, STK36, STK38L, STK39, STK4, STK40, STKLD1, STRADA, STRADB, STYK1, SYK, TAB1, TAF1, TAF1L, TAF9, TAOK1, TAOK2, TAOK3, TBCK, TBK1, TEC, TEK, TESK1, TESK2, TEX14, TGFBR1, TGFBR2, TGFBR3, TIE1, TJP2, TK1, TK2, TKFC, TLK1, TLK2, TNIK, TNK1, TNK2, TNNI3K, TP53RK, TPD52L3, TPK1, TPR, TRIB1, TRIB2, TRIB3, TRIM24, TRIM27, TRIM28, TRIM33, TRIO, TRPM6, TRPM7, TRRAP, TSSK1B, TSSK2, TSSK3, TSSK4, TSSK6, TTBK1, TTBK2, TTK, TTN, TWF1, TWF2, TXK, TYK2, TYRO3, UCK1, UCK2, UCKL1, UHMK1, ULK1, ULK2, ULK3, ULK4, VRK1, VRK2, VRK3, WEE1, WEE2, WHR1, WNK1, WNK2, WNK3, WNK4, XYLB, YES1, ZAP70

Column: lnad037_suppl_Supplementary_Table_S2.xlsx-1st_screen_enriched_genes-Positive
Genes (130): ACVR1C, ADCK2, AK5, AK8, AK9, ALK, ATMIN, ATR, AURKA, BMP2K, BMPR1A, BMPR2, BRD2, BRSK1, BTK, BUB1, C8orf44-SGK3, CAD, CAMK2D, CDK13, CDK18, CDK9, CDKL2, CILK1, DCLK2, DDR1, DGKI, DGKQ, EIF2AK1, EIF2AK2, EPHA3, EPHA4, EPHB2, ERBB2, ETNK1, FASTKD3, FER, FGFR2, FGGY, FYN, GALK2, GK2, GRK4, GSK3B, GTF2H1, GUCY2D, JAK2, LMTK3, LRPPRC, LRRK2, MAP2K5, MAP3K13, MAP3K14, MAP3K15, MAP4K5, MAPK10, MAPK14, MAPKAPK3, MAST3, MEX3B, MKNK2, MPP4, MVK, MYO3B, NEK5, NEK6, NLK, NME9, NOL9, NRK, PAPSS2, PDK1, PDPK1, PFKP, PGM2L1, PHKA2, PI4K2A, PI4KB, PIK3C2B, PIK3C2G, PIK3C3, PIK3R3, PIP4K2C, PIP5K1B, PPIP5K2, PRKAB1, PRKACG, PRKAR1B, PRKCA, PRKCD, PRKCE, PRKCG, PRKCH, PRKD3, PRPS2, PTK2B, RBKS, ROCK2, ROS1, RPS6KA6, RPS6KL1, SBK2, SGK3, SH3BP5, SIK1, SNRK, SRC, SRM, SRPK3, STK25, STK26, STK32A, STK40, TAOK1, TAOK3, TESK1, TGFBR2, TLK1, TLK2, TP53RK, TPD52L3, TRIB2, TRIM24, TRIM27, TRPM7, TWF1, UCK1, UHMK1, WHR1, XYLB

Column: lnad037_suppl_Supplementary_Table_S2.xlsx-1st_screen_enriched_genes-Negative
Genes (172): AAK1, ACVR2A, AKT1, ALK, ARSG, AURKC, BRD3, BRSK1, BTK, BUB1, C17orf75, C8orf44-SGK3, CAMK2B, CASK, CCL2, CDK10, CDK20, CDK3, CDK4, CDK5R1, CDK6, CDKL5, CERK, CHKB, CKM, CMPK1, CMPK2, CRKL, CSNK1G2, CSNK2A2, DAPK2, DDR1, DGKA, DGKD, DGKZ, DYRK1B, DYRK4, EPHA2, EPHA4, EPHB4, EPHB6, ERN1, ERN2, ETNK2, EXOSC10, FASTKD2, FASTKD4, FES, FGR, FRK, GAK, GCK, GK5, GRK2, GTF2H1, GUCY2F, GUK1, HIPK2, HSPB8, HUNK, HUS1, IKBKE, INSRR, IP6K1, IP6K3, JAK3, KDR, KHK, LIMK2, LYN, MAP2K1, MAP2K2, MAP2K6, MAP2K7, MAP3K11, MAP3K2, MAP3K20, MAP3K3, MAP3K6, MAP3K9, MAPK10, MAPK12, MAPK9, MAPKAPK2, MAPKAPK3, MAPKAPK5, MARK1, MATK, MINK1, MKNK2, MPP2, MTOR, MUSK, MYT1, NEK1, NEK5, NEK7, NME2, NME6, NMRK2, NPR1, NUAK2, NUP62, OBSCN, PAK6, PANK3, PANK4, PCK1, PDK1, PFKFB1, PFKFB2, PGK2, PIK3R3, PIM2, PKD1, PKD2, PKDCC, PKN2, PLK1, PNKP, PRKACG, PRKCD, PRKCG, PRKD2, PRKRA, PRPS1L1, PSKH1, PTK6, RAB11FIP5, RAF1, RBKS, RIPK3, ROCK1, ROR1, RPS6KA6, RPS6KC1, RSKR, SBK2, SBK3, SCYL3, SGK1, SIK1, SLK, SPEG, SPHK1, SRPK2, STK10, STK16, STK24, STK33, STK36, TAF1L, TAOK3, TBK1, TESK1, TEX14, TGFBR1, TIE1, TK1, TKFC, TNIK, TPD52L3, TRIB2, TSSK2, TSSK3, TTBK1, TYK2, ULK2, WEE1, WNK2, WNK4, YES1

Column: lnad037_suppl_Supplementary_Table_S2.xlsx-1st_screen_enriched_genes-Positive_Negative
Genes (277): AAK1, ACVR1C, ACVR2A, ADCK2, AK5, AK8, AK9, AKT1, ALK, ARSG, ATMIN, ATR, AURKA, AURKC, BMP2K, BMPR1A, BMPR2, BRD2, BRD3, BRSK1, BTK, BUB1, C17orf75, C8orf44-SGK3, CAD, CAMK2B, CAMK2D, CASK, CCL2, CDK10, CDK13, CDK18, CDK20, CDK3, CDK4, CDK5R1, CDK6, CDK9, CDKL2, CDKL5, CERK, CHKB, CILK1, CKM, CMPK1, CMPK2, CRKL, CSNK1G2, CSNK2A2, DAPK2, DCLK2, DDR1, DGKA, DGKD, DGKI, DGKQ, DGKZ, DYRK1B, DYRK4, EIF2AK1, EIF2AK2, EPHA2, EPHA3, EPHA4, EPHB2, EPHB4, EPHB6, ERBB2, ERN1, ERN2, ETNK1, ETNK2, EXOSC10, FASTKD2, FASTKD3, FASTKD4, FER, FES, FGFR2, FGGY, FGR, FRK, FYN, GAK, GALK2, GCK, GK2, GK5, GRK2, GRK4, GSK3B, GTF2H1, GUCY2D, GUCY2F, GUK1, HIPK2, HSPB8, HUNK, HUS1, IKBKE, INSRR, IP6K1, IP6K3, JAK2, JAK3, KDR, KHK, LIMK2, LMTK3, LRPPRC, LRRK2, LYN, MAP2K1, MAP2K2, MAP2K5, MAP2K6, MAP2K7, MAP3K11, MAP3K13, MAP3K14, MAP3K15, MAP3K2, MAP3K20, MAP3K3, MAP3K6, MAP3K9, MAP4K5, MAPK10, MAPK12, MAPK14, MAPK9, MAPKAPK2, MAPKAPK3, MAPKAPK5, MARK1, MAST3, MATK, MEX3B, MINK1, MKNK2, MPP2, MPP4, MTOR, MUSK, MVK, MYO3B, MYT1, NEK1, NEK5, NEK6, NEK7, NLK, NME2, NME6, NME9, NMRK2, NOL9, NPR1, NRK, NUAK2, NUP62, OBSCN, PAK6, PANK3, PANK4, PAPSS2, PCK1, PDK1, PDPK1, PFKFB1, PFKFB2, PFKP, PGK2, PGM2L1, PHKA2, PI4K2A, PI4KB, PIK3C2B, PIK3C2G, PIK3C3, PIK3R3, PIM2, PIP4K2C, PIP5K1B, PKD1, PKD2, PKDCC, PKN2, PLK1, PNKP, PPIP5K2, PRKAB1, PRKACG, PRKAR1B, PRKCA, PRKCD, PRKCE, PRKCG, PRKCH, PRKD2, PRKD3, PRKRA, PRPS1L1, PRPS2, PSKH1, PTK2B, PTK6, RAB11FIP5, RAF1, RBKS, RIPK3, ROCK1, ROCK2, ROR1, ROS1, RPS6KA6, RPS6KC1, RPS6KL1, RSKR, SBK2, SBK3, SCYL3, SGK1, SGK3, SH3BP5, SIK1, SLK, SNRK, SPEG, SPHK1, SRC, SRM, SRPK2, SRPK3, STK10, STK16, STK24, STK25, STK26, STK32A, STK33, STK36, STK40, TAF1L, TAOK1, TAOK3, TBK1, TESK1, TEX14, TGFBR1, TGFBR2, TIE1, TK1, TKFC, TLK1, TLK2, TNIK, TP53RK, TPD52L3, TRIB2, TRIM24, TRIM27, TRPM7, TSSK2, TSSK3, TTBK1, TWF1, TYK2, UCK1, UHMK1, ULK2, WEE1, WHR1, WNK2, WNK4, XYLB, YES1

Column: lnad037_suppl_Supplementary_Table_S2.xlsx-2nd_screen_enriched_genes-Positive
Genes (41): ACVR1B, AKT3, AURKC, BRSK1, CDC42BPA, CHKA, CSNK1G2, DOLK, EPHB1, FASTKD2, GRK5, HCK, LRGUK, MARK2, NEK5, NMRK1, NMRK2, NRK, PAK5, PANK1, PANK2, PI4K2B, PIK3CA, PIK3R1, PIP5K1A, PKD2, PKM, PRKACB, PRKAG3, PRKRA, PRP4K, ROCK2, RPS6KA4, SGK3, STKLD1, TAF1L, TAF9, TJP2, TNK2, TSSK3, ULK4

Column: lnad037_suppl_Supplementary_Table_S2.xlsx-2nd_screen_enriched_genes-Negative
Genes (38): AAK1, ANKK1, CAD, CHKA, CIT, CKB, CKM, DAPK3, DGKE, DLG3, EPHA8, EPHB3, FGFR3, FGFRL1, GSAP, HIPK2, IRAK2, MAP4K5, MARK4, MKNK1, MKNK2, MST1, NEK8, NOL9, NTPCR, PFKFB2, PLXNA3, POMK, PRKCB, RIOK3, SCYL3, STK32C, TIE1, TRRAP, TYRO3, UCK2, ULK1, ULK2

Column: lnad037_suppl_Supplementary_Table_S2.xlsx-2nd_screen_enriched_genes-Positive_Negative
Genes (78): AAK1, ACVR1B, AKT3, ANKK1, AURKC, BRSK1, CAD, CDC42BPA, CHKA, CIT, CKB, CKM, CSNK1G2, DAPK3, DGKE, DLG3, DOLK, EPHA8, EPHB1, EPHB3, FASTKD2, FGFR3, FGFRL1, GRK5, GSAP, HCK, HIPK2, IRAK2, LRGUK, MAP4K5, MARK2, MARK4, MKNK1, MKNK2, MST1, NEK5, NEK8, NMRK1, NMRK2, NOL9, NRK, NTPCR, PAK5, PANK1, PANK2, PFKFB2, PI4K2B, PIK3CA, PIK3R1, PIP5K1A, PKD2, PKM, PLXNA3, POMK, PRKACB, PRKAG3, PRKCB, PRKRA, PRP4K, RIOK3, ROCK2, RPS6KA4, SCYL3, SGK3, STK32C, STKLD1, TAF1L, TAF9, TIE1, TJP2, TNK2, TRRAP, TSSK3, TYRO3, UCK2, ULK1, ULK2, ULK4

Column: lnad037_suppl_Supplementary_Table_S2.xlsx-ERBB_related_genes_enriched-Genes
Genes (19): ADK, CDK14, CHKA, EPHA5, EPHA6, JAK2, KALRN, LMTK3, MAP3K14, PIK3C2B, PIK3CA, PIK3R1, PRKACA, PRKCH, PTK2, PTK2B, ROS1, SRC, TRIM33

Column: lnad037_suppl_Supplementary_Table_S5.xlsx-Sheet1-8C-specific_genes
Genes (128): ABCC11, BCL2L11, BCO2, BNIP2, BRAP, C21orf91, CATSPER2, CCDC83, CCDC85A, CCNT1, CCNT2, CD200R1, CD68, CLDN20, COL6A5, DDI2, DDX20, DDX3X, DHX40, DHX8, DIO3, DIS3, DLX2, DNAJB9, DYNLL2, ELOA, EPHX4, EPS8L1, ETV3, EYA3, F10, FAM117B, FAM43A, FAM53C, FARP2, FBXL3, FBXO33, FBXO40, FRS2, GABPA, GDAP2, GPBP1L1, GRAMD1B, H2AC7, H2BC18, H3C6, HIPK3, HYCC2, IL1RN, INO80, INTS6L, IRF4, KAZALD1, KDM5B, KLHL11, KLHL15, KRABD2, LDHAL6B, LIN54, LPA, MAP1LC3B, MAT2A, MCM9, MED26, MEX3B, MGP, MYL1, MYLK2, NFYA, OSBPL6, OTX1, PALS1, PIP4P1, PIP5K1A, PLXNB3, POMC, PPM1D, PPP1R3E, PPTC7, PTPN22, QRICH1, RAB33B, RAPH1, RFPL1, RINT1, RLIM, RNF4, RRN3, SBNO1, SERTAD3, SGCG, SHOC2, SIAH1, SLC25A25, SLC34A2, SLC35A5, SLC36A2, SLC5A1, SLC6A13, SMG1, SON, SPATA31H1, SPTY2D1, SRSF8, SSX1, TCHH, TOR1AIP2, TPPP3, TRIM39, TSBP1, TSHR, VXN, WDR47, YOD1, YTHDF3, ZFP37, ZNF157, ZNF23, ZNF394, ZNF473, ZNF597, ZNF630, ZNF669, ZNF778, ZNF880, ZNFX1, ZRANB1, ZZZ3

Column: lnad037_suppl_Supplementary_Table_S6.xlsx-RT-qPCR_primers-RT-qPCR_primers
Genes (28): CD24, CD68, DPPA3, DPPA5, DPRX, DUXA, DUXB, EGFR, ERBB2, ERBB3, ERBB4, KLF17, KLF4, KLF5, LEUTX, NANOG, OTX1, POU5F1, SOX2, TBX3, TFAP2C, TPRX1, TRIM29, TRIM43, UTF1, ZFP42, ZSCAN4, ZSCAN5B
